Source: Rummagene, which extracts columns of genes from supplementary tables. Genes are given as human symbols even where the study used another organism, and not in the table's order.

Genes (986): A3GALT2, ABCA4, ABHD8, ABL1, ABO, ABR, ACAA1, ACD, ACER3, ACIN1, ACLY, ACOT2, ACSF3, ACSL3, ACSL4, ACSM3, ACSM6, ACVR1, ADAM17, ADGRB2, ADGRF5, ADH7, ADIPOQ, ADIPOR1, ADNP, ADORA2A, ADRA1A, ADRB2, AFG1L, AGRP, AGT, AGTR1, AGTR2, AHSP, AICDA, AIF1, AIFM1, AIMP1, AKR1C3, AKT1, ALAD, ALCAM, ALPI, ALS2CL, ALYREF, AMDHD1, AMIGO1, ANAPC4, ANG, ANGPT4, ANKRD27, ANXA1, ANXA5, AP1AR, AP2S1, AP3D1, APLNR, APOA1, APOD, APP, APPL1, AQP5, ARF1, ARG1, ARHGAP35, ARHGDIB, ARHGEF10, ARHGEF7, ARNT, ARRB1, ARTN, ASAH2B, ASAP1, ASB9, ASPNAT, ATF3, ATF4, ATM, ATOH1, ATP11C, ATP1B1, ATP6AP1, ATP6V0B, ATXN1, ATXN2, AURKA, AURKC, AVPR1A, AVPR2, AXIN1, AXL, B2M, BAG5, BAK1, BBS4, BCAN, BCL2, BCL6, BCL9L, BDKRB1, BDNF, BIRC2, BMF, BMPR2, BNIP3L, BOK, BRAF, BRCA2, C10orf90, C1QC, C1QTNF1, C1RL, C3, C4BPB, C5AR1, C9orf72, CACNA1B, CACNA1F, CACNA2D1, CACNB2, CACNG5, CALB1, CALCB, CALM1, CALM2, CAMK2B, CAMK2D, CAPN1, CAPN7, CARD16, CASP8, CAV2, CAV3, CCAR2, CCDC66, CCL2, CCL3L1, CCN2, CCR1, CCR2, CCR5, CD1B, CD200R1, CD274, CD34, CD36, CDC14C, CDC20, CDK5R1, CDT1, CEMIP, CEP120, CEP55, CEP63, CFC1B, CFHR1, CFL1, CGB7, CHCHD10, CHD7, CHMP1B, CHMP2B, CHMP4A, CHMP5, CHRNA3, CHRNA7, CHRNB4, CHST2, CIAO2B, CLASP2, CLCN3, CLDN3, CLEC4E, CLTCL1, CLU, CMKLR1, CMTM7, CNGA3, CNIH2, CNOT8, CNP, CNST, CNTN4, COASY, COL4A2, COLQ, COMMD1, CPB2, CPEB2, CPEB3, CPNE3, CPSF7, CRB2, CREBBP, CSF1R, CSF2, CSF2RB, CSF3R, CSN1S1, CSPG4, CST3, CTDP1, CTH, CTNNB1, CTSK, CTSL, CTSV, CTSZ, CTU1, CUL1, CXADR, CXCL12, CYLD, CYP19A1, CYP24A1, CYP26B1, CYP26C1, CYP7B1, DACT1, DAPK1, DAPK2, DAZ1, DAZ3, DCAF13, DCST1, DDA1, DDIT4L, DDRGK1, DDX1, DDX19A, DDX47, DEF8, DEFA1, DEFB118, DHCR24, DHRS3, DHRS7B, DHX58, DKK1, DLD, DLG4, DLL1, DMBT1, DMRT3, DMTN, DNAH5, DNAJC5, DNASE1L1, DNM3, DNMT3A, DNMT3B, DNMT3L, DOK6, DRG1, DTX3L, DTYMK, DUOX1, DUSP19, DUSP22, DVL3, DYNC1H1, E2F8, E4F1, EDN1, EDN3, EED, EFNA5, EFNB1, EGF, EGR1, EGR2, EHD3, EIF2AK1, EIF2AK2, EIF2AK3, EIF4A3, EIF5A2, ELL3, ELMO1, ELMO2, EMILIN1, ENDOG, ENPP3, ENTPD2, ENY2, EPHA1, EPHA2, EPHA3, EPHA4, EPHA7, EPHA8, EPO, EPRS1, EPX, ERBB2, ERBB4, ERCC1, ERCC2, ERCC6L2, ERMAP, ERMN, ERN1, ERO1B, ESR1, ESRRB, ETFBKMT, ETFRF1, ETV2, EVI5L, EXOSC2, EZR, F12, F2R, F2RL2, F2RL3, F3, FADD, FAM111A, FAM9B, FASLG, FAT4, FBN2, FBXO45, FBXW7, FCER1G, FCGR2B, FDFT1, FGA, FGD1, FGF1, FGF13, FGF2, FGF8, FGF9, FGFR1, FGR, FKBP1B, FKBP8, FLCN, FLRT2, FMO2, FNBP1, FOLR1, FOXA1, FOXF1, FOXO1, FOXO3, FOXP1, FSHB, FUT1, FUT8, FZD3, GABARAP, GABRA2, GABRA4, GADD45B, GADD45GIP1, GAL3ST3, GALR1, GATM, GBP5, GCM2, GCSH, GDE1, GDF7, GFI1, GGA1, GGT1, GHRL, GIPR, GJA4, GJA5, GLI3, GLIS1, GML, GNAS, GNRH1, GOLGA4, GOT2, GPATCH3, GPER1, GPHB5, GPLD1, GPS2, GPX1, GRAMD4, GRHL2, GRIA1, GRIN1, GRIN2C, GRM2, GRN, GSK3A, GSTM1, H1-10, H2BC9, H3C13, H4C1, H4C15, H4C9, HADH, HAND1, HAND2, HAUS7, HAVCR2, HCAR2, HCRT, HDAC10, HDAC9, HEG1, HEMK2, HES6, HGF, HIF1A, HIF1AN, HIPK2, HLA-DPA1, HLA-DPB1, HLA-DRB3, HLA-G, HMGCS2, HMOX1, HMX3, HNRNPA1, HNRNPK, HOXA3, HOXA5, HOXC13, HRG, HS6ST1, HSD17B11, HSFY1, HSP90B1, HSPA1A, HTRA1, HTT, ICAM1, ID1, IDE, IFIT5, IFITM1, IFNA14, IFNA7, IFNK, IFT140, IFT22, IGFBP2, IGFBP5, IL12A, IL12B, IL13, IL17F, IL17RC, IL18, IL18R1, IL2, IL21, IL2RA, IL34, IL36R, IL6ST, ILK, INAVA, INF2, INO80D, IPO11, IRF8, IRGM, IRS1, ISG15, ISL1, ITGA1, ITGAV, ITGB1, ITPKA, JAK2, JDP2, JPH4, JUP, KALRN, KANK4, KAT14, KCNC2, KCNE4, KCNJ14, KCNJ2, KCNU1, KDM2A, KDM4C, KDM4D, KDM6B, KDR, KIF26B, KIF5B, KIT, KLF4, KLF5, KLHL22, KLHL40, KLK3, KMT5C, KPNA1, KRT6C, KRT8, KRTAP13-1, KRTAP13-3, KRTAP5-4, LAMB3, LARP4, LCAT, LCE1D, LDHC, LEF1, LEMD2, LIG4, LMAN1, LMBR1, LPAR1, LPIN2, LRG1, LRP1, LRP2, LRP5, LRRC7, LSM4, LSR, LTA, LTN1, LUZP1, LYZL4, MAP1LC3B, MAP2K2, MAP3K3, MAP3K4, MAP4K1, MAP4K5, MAPK3, MAPT, MAVS, MCM2, MCPH1, MDM2, MECOM, MECP2, MEN1, MEPCE, MESP1, METAP1, METRN, MIA3, MICALL2, MIEF1, MIF, MINK1, MLH1, MLXIPL, MMP12, MNAT1, MPV17L2, MRPL22, MRPS34, MSH5, MSTN, MSX1, MT-ND4, MT3, MTERF3, MTHFD1, MTHFD2L, MTMR12, MTNR1B, MTOR, MVK, MYB, MYBL2, MYBPC2, MYC, MYCBP2, MYH10, MYH2, MYO16, MYO7A, MYOZ1, NAA60, NAV3, NCK2, NCOA7, NDEL1, NEDD4L, NEFL, NELL1, NETO1, NEU1, NEUROG1, NEXMIF, NF1, NFE2L1, NFKBIA, NGFR, NHERF1, NIPBL, NKX3-1, NLE1, NLK, NLRP12, NMB, NNAT, NODAL, NOP10, NOP53, NOS2, NOX1, NPC1, NPR1, NPY1R, NQO2, NRK, NRP1, NSMAF, NSUN3, NTSR1, NUDT6, NUP155, NUP62, OBSL1, OGDH, OGT, OPRK1, OR13C5, OR4D6, OR5A1, OR5B17, OR7D4, OR8H1, ORC4, OSBPL9, OXA1L, OXSM, OXSR1, P2RX7, P2RY1, P2RY12, PACS2, PACSIN1, PAFAH1B1, PAK1, PBRM1, PCDH15, PCGF1, PCGF2, PCK2, PCSK1, PCSK5, PCSK6, PDE4B, PDHA1, PDHA2, PDLIM3, PDPK1, PEBP1, PECAM1, PENK, PER2, PFN2, PFN3, PGAM1, PGLYRP2, PIK3CA, PIK3CG, PIK3R1, PIK3R6, PINK1, PKD1, PKD1L1, PKD2, PKD2L1, PKIA, PKIG, PKN1, PLA2G2A, PLAC8, PLAU, PLCB1, PLEKHJ1, PLK5, PLVAP, PMAIP1, PMEPA1, PNKP, PNPLA5, POLR2E, POR, POU3F2, POU3F4, POU4F3, PPARA, PPARD, PPARGC1B, PPFIA1, PPFIA2, PPP1CA, PPP1R15B, PPP2R3C, PPP2R5B, PRDM14, PRDM4, PRELID1, PRICKLE1, PRKAA1, PRKAG2, PRKCA, PRKCZ, PRKN, PROX1, PRSS23, PSEN1, PSMA2, PSMB7, PSMC1, PSMC2, PSMD1, PSMD12, PSMD13, PTCH1, PTH, PTK2, PTK2B, PTK7, PTN, PTPN23, PTPN9, PTPRC, PTPRK, PTTG2, PYCARD, QPRT, RAB17, RAB18, RAB27B, RAB3C, RAB8A, RAC2, RAET1L, RAN, RANBP3L, RAP1GAP2, RB1, RBM17, RBM22, RBM42, RBPJ, RBPMS, RBX1, RC3H1, RCC1L, RDX, RECQL4, RETREG3, RFC1, RFWD3, RFX6, RGCC, RHBDD1, RHOA, RHOQ, RHOT1, RIGI, RILPL2, RIPK1, RNF139, RNF168, RNF19A, RNF207, RNF5, RNPS1, ROCK1, ROR2, RORA, RPGRIP1L, RPL24, RPLP0, RPS12, RPS19, RPS4Y1, RPS6KB1, RPSA, RSF1, RSPO3, S1PR3, SACM1L, SAG, SAMD5, SART3, SASH3, SASS6, SCD, SCFD1, SCN3B, SCX, SDHAF2, SEMA4A, SEMA4G, SEMA7A, SERGEF, SERINC1, SERPINE1, SERPINF1, SETD1A, SETX, SFRP1, SFRP2, SFTPD, SGCB, SGCD, SHISA7, SIN3A, SIRPA, SLA2, SLAMF8, SLC12A4, SLC26A3, SLC26A5, SLC27A6, SLC31A2, SLC35A2, SLC38A9, SLC39A12, SLC5A11, SLC5A5, SLC5A6, SLC7A10, SLC7A3, SLC9A1, SLC9A2, SLCO1A2, SLF2, SLFN11, SLIRP, SLIT3, SLMAP, SMAD3, SMAD5, SMAD7, SMG5, SMO, SNAI2, SNAP47, SNCA, SNW1, SOAT2, SOCS1, SOCS5, SOD1, SORD, SOX4, SPIC, SPICE1, SPRED1, SPTBN4, SREBF2, SRF, SRP19, SSX2IP, STAR, STAT3, STIM1, STIMATE, STK11IP, STX16, STXBP3, SUCNR1, SUMO1, SUN5, SVIP, SYK, SYNJ2BP, SYT1, SYT13, TAB2, TACC1, TACR2, TACSTD2, TADA2A, TAF2, TAF9, TAF9B, TAL1, TBX2, TBX3, TBXT, TEC, TEK, TENT2, TFAP2A, TFAP4, TGFB1, TGFBR1, TGFBR3, THOC2, THOC3, TIMELESS, TIPARP, TLK2, TLR7, TMED2, TMEFF2, TMEM108, TMEM132D, TMEM175, TMSB15B, TMSB4Y, TNF, TNFAIP3, TNFRSF11A, TNFSF10, TNFSF11, TNR, TOMM40L, TOPBP1, TP53INP1, TPX2, TRAF6, TRAPPC4, TREM2, TREML1, TRIAP1, TRIM31, TRIM5, TRMT5, TRPV2, TRPV3, TSC1, TSHZ3, TSLIG3B, TSPAN8, TSPY8, TSR1, TULP1, TYMS, TYROBP, UBE2J2, UBE2N, UBE2V1, UBR3, UBR5, UCN, UCN3, UCP3, UGT8, UHMK1, UIMC1, UQCRFS1, USP13, USP18, VAV1, VCAM1, VDR, VEGFB, VPS13A, VPS39, VSIR, VTN, WASF1, WASF3, WDR19, WDR35, WEE1, WNT1, WNT10B, WNT3, WNT4, WNT5A, WRN, XBP1, XCL1, XPR1, XRN1, YTHDC1, YTHDC2, ZBTB1, ZC3H10, ZC3H12D, ZC3H14, ZFPM2, ZIC1, ZSWIM8
Column: bt-30-1-98-supple2.xlsx-GO_BP-Unnamed_126

Genes (959): ABCA1, ABCA13, ABCC8, ABL1, ABL2, ABT1, ACADS, ACP5, ACSF3, ACSL4, ACVR2A, ADAMTS1, ADCY8, ADH5, ADORA2A, AGER, AGL, AGO2, AGT, AGTR1, AHR, AIF1, AKT1, ALDH3B1, ALPL, AMPD2, ANAPC2, ANK2, ANKH, ANKIB1, ANKRD1, ANKRD2, ANKRD27, ANTXR2, ANXA2, ANXA6, AP1AR, AP1G1, AP2A1, AP2S1, AP3D1, AP5Z1, APOBEC1, APOE, APOF, APP, APPL1, AQP1, ARF1, ARFGAP1, ARG1, ARHGAP35, ARPIN, ARRB2, AS3MT, ASB17, ASPA, ATAD1, ATCAY, ATE1, ATF4, ATF5, ATM, ATP1B1, ATP1B2, ATP2C1, ATP5F1A, ATP5PB, ATP6AP1, ATP6V0D1, ATP6V0D2, ATP6V1G2, ATRAID, ATXN3L, AURKA, AUTS2, AVP, AXIN2, BAD, BANK1, BAX, BCR, BHLHA15, BIN1, BIRC3, BLOC1S3, BMAL1, BMERB1, BMP6, BRCA1, BRF2, BRINP3, BRMS1, BRSK1, BTBD1, BTBD9, BUB1, C14orf39, C15orf62, C1QTNF1, C1QTNF3, C1R, C2CD4B, CACNA1D, CACNA1I, CACNA1S, CACNA2D1, CACNB2, CACNG4, CACUL1, CALB1, CALCR, CALHM1, CALM1, CALM2, CALM3, CAMK1, CAMK1D, CAMK2B, CAMK2N1, CAPN3, CARMIL1, CATSPER4, CAV1, CBX5, CCBE1, CCDC13, CCDC3, CCDC66, CCL3, CCL4, CCN1, CCNA2, CCNB1, CCR1, CCR3, CCSAP, CD1C, CD300LF, CD34, CD38, CD4, CD63, CD74, CD79B, CD80, CDCA5, CDK1, CDK12, CDK5RAP3, CDKL5, CENPX, CEP290, CFHR2, CGAS, CGB1, CHEK1, CHMP3, CHRM1, CHRNA4, CHRND, CHST3, CHUK, CIAO3, CITED1, CLCN6, CLDN18, CLEC5A, CLEC9A, CLIC1, CLOCK, CLU, CNGA4, COLQ, COMT, COX11, COX4I1, CPN1, CPS1, CRABP2, CREM, CRTC1, CRYZL2P-SEC16B, CSF3, CSPP1, CST4, CTHRC1, CTNNA1, CTNNB1, CTSL, CTSV, CTSZ, CX3CL1, CX3CR1, CXCL12, CYBA, CYLD, CYP27B1, CYP4F12, CYP51A1, DAB2, DAPK1, DAPK3, DAZ2, DAZL, DBN1, DBX1, DCANP1, DCP2, DCTN1, DDIT3, DDIT4, DDX3X, DEFA3, DEFB105A, DEFB114, DEFB118, DGAT2, DHX9, DICER1, DKK1, DLG4, DLX1, DMRT1, DMTN, DNAJA1, DNAJB4, DNAJC13, DNAJC9, DNASE1L3, DOC2B, DPP10, DPYSL2, DRAXIN, DRD2, DSC3, DUOX2, DUSP22, DUT, DYSF, E2F1, E2F2, E2F7, EDEM2, EDN1, EDN2, EDNRB, EED, EEF1A2, EEF1E1, EFNB2, EGFR, EGR3, EIF2AK2, EIF2AK3, EIF4A2, ENPP1, ENPP4, ENTPD3, ENY2, EPHA2, EPHA3, EPHA4, EPHA5, EPHB2, EPHB3, EPS15, ERBB4, ERCC3, EREG, ERFE, ERGIC3, ESR2, ETFBKMT, ETS1, ETV5, EXOC8, EZH2, F13A1, F2RL1, F8, FAM91A1, FAM9C, FANCM, FARSA, FAS, FAT4, FBP1, FBXL22, FBXO31, FBXW4, FCGR3A, FCHO1, FCRL3, FERRY3, FFAR4, FGA, FGB, FGD3, FGD4, FGF10, FGF2, FGFR2, FIGNL1, FITM2, FKBP1A, FLNA, FLRT3, FMO1, FMO4, FOXA1, FOXF1, FOXF2, FOXM1, FOXN4, FOXO4, FPR2, FRZB, FSTL4, FUT2, FZD2, GAA, GABRA5, GABRB2, GADD45A, GATA4, GBA2, GBF1, GBP1, GCC2, GDF6, GIPC1, GJA5, GLB1, GLMN, GNRH1, GOLGA2, GORASP2, GP1BA, GPAT2, GPATCH3, GPC3, GPD1L, GPHRA, GPLD1, GPR15LG, GPR161, GPR183, GPS2, GREB1L, GRHL1, GRHL3, GRIK2, GRIN1, GRM2, GRM3, GRN, GSN, GSPT1, GSTM2, GUCA1C, H3C1, H4C4, HADHA, HAMP, HAND2, HAVCR2, HBEGF, HDAC2, HDAC4, HDC, HECW2, HES1, HEXB, HEXIM2, HFE, HGF, HIPK2, HIRA, HLA-DPB1, HLA-DRB4, HLA-E, HLX, HMGA2, HNRNPA3, HNRNPC, HNRNPD, HNRNPU, HOMER3, HOXD3, HPCA, HRG, HSD17B14, HSPA5, HTRA2, ID2, IDH2, IDO1, IFI6, IFIT1B, IFNA1, IFNA16, IFNA8, IFNG, IFNL1, IFT20, IGFBP4, IGSF22, IHH, IKBKE, IL12B, IL13RA2, IL17B, IL17F, IL18, IL1B, IL20RB, IL23R, IL2RA, IL33R, IL34, IL4, IL6, IL7, INHBA, INS, INTS7, IPCEF1, IPO4, IRS2, ISL1, ITGA6, JAG2, JAK2, JAK3, JARID2, JPH2, JUN, KAT6A, KCNB1, KCNE2, KCNJ10, KCNK1, KCTD2, KDM1A, KIF26A, KIF4A, KIF5A, KIF5B, KIF7, KISS1, KIT, KLF4, KLHDC10, KLRK1, KMT2B, KPNB1, KRT19, KRTAP23-1, KRTAP5-10, LACRT, LAMC1, LARP1, LCE1E, LDB1, LDLR, LEMD2, LEO1, LEP, LIN7C, LMAN2, LRFN1, LRP1, LRP10, LRP6, LTBP1, LYN, MAGEA2B, MAGEL2, MALRD1, MAML3, MAN1A1, MAP3K7, MAP3K8, MAP4K1, MAPK14, MAPK15, MAPK3, MAPK8, MAPK8IP3, MASTL, MBOAT7, MCM3, MDM2, MDM4, ME1, MECR, MED1, MED12, MEN1, MEOX2, MET, MEX3C, MGARP, MGMT, MICU2, MIDN, MIER1, MKKS, MKS1, MLXIPL, MORF4L2, MPL, MRE11, MRPS22, MSX1, MSX2, MT-ND5, MT4, MTCL1, MTOR, MUC15, MUC19, MUL1, MVB12B, MXRA8, MYADM, MYBL2, MYBPC3, MYF5, MYO1C, MYO1G, MYOM2, MYOM3, MYOZ1, MYOZ2, MZT1, NAA10, NAAA, NAGLU, NANOS1, NAPEPLD, NCAM1, NDUFA1, NDUFS1, NDUFS3, NDUFS4, NELFE, NEU2, NEUROD1, NF2, NFE2, NFE2L2, NFKB1, NGF, NHP2, NIT2, NKD1, NKX3-1, NLGN2, NLN, NOS2, NOTCH1, NOX4, NPC1, NPHP3, NPM1, NPY2R, NR0B1, NR1H2, NR2F2, NRG1, NRK, NSMCE2, NTN4, NUCKS1, NUP88, NUP93, NUPR2, OCIAD2, OCRL, OPRK1, OR13C8, OR4D11, OR4D6, OR5B21, OR7G1, OR8K3, ORAI1, ORC5, OSBPL8, OTC, OTOP1, P2RY1, P2RY6, PAEP, PAK1, PAK2, PAK3, PALM3, PAX8, PAXIP1, PBK, PBX1, PCBD1, PCDH19, PCIF1, PCSK5, PDCL3, PDE12, PDE6B, PDGFB, PDGFRB, PDHA2, PDHB, PDHX, PDK2, PDP1, PDPK1, PECAM1, PEX13, PEX19, PGAM2, PGLYRP3, PHB2, PHIP, PHLDA3, PI4K2B, PICALM, PIERCE1, PIGQ, PIK3CB, PIK3R6, PINK1, PIR, PKD2, PLA2G5, PLAGL1, PLCH1, PLG, PLXNA2, PLXND1, PNPLA3, POLR2F, POMC, POP5, POR, POU4F3, PPARD, PPARG, PPFIA3, PPFIA4, PPM1D, PPP1CA, PPP1R13B, PPP2CA, PPP2R5B, PPP2R5C, PRCP, PRDM16, PRDM7, PRDX3, PRDX6, PRKAA1, PRKAA2, PRKACA, PRKCD, PRKCE, PRKCZ, PRR5L, PSD4, PSEN1, PSMA3, PSMB8, PSMC2, PSMC3, PSMD13, PSMD2, PSMD9, PTGER4, PTGR2, PTHLH, PTK6, PTN, PTPN11, PTPN22, PTPRG, PTPRJ, PTPRN, PTPRO, PXN, PYCARD, RAB11FIP2, RAB27A, RAB39B, RAB3A, RAB40B, RAC3, RAD21L1, RAD23A, RAE1, RAP1A, RARA, RARRES2, RBL2, RBM17, RBM24, RBPJ, RBPMS, RBPMS2, RC3H1, RCHY1, RCOR1, RDH12, REN, RFC2, RFFL, RFTN1, RGN, RHOBTB1, RHOBTB3, RIC1, RICTOR, RIF1, RILP, RIMS1, RIPK1, RIPK2, RIPK3, RIPOR1, RLIM, RNF112, RNF149, RNF168, RNF187, RNF20, ROCK2, ROPN1B, RP1, RPL10A, RPL10L, RPL26, RPL30, RPLP1, RPP21, RPS13, RPS27A, RPS5, RPUSD4, RREB1, RRN3, RRP1B, RTEL1, RTN4, RTN4RL1, RWDD1, RYK, SAA1, SARNP, SCARA3, SCRIB, SEC13, SEC14L1, SEMA3D, SEMA6A, SERPINA12, SERPINB9, SERPINE1, SETD2, SETMAR, SETX, SEZ6, SFN, SFRP4, SFTPD, SGCD, SH2D4A, SHANK3, SHCBP1, SHROOM3, SIDT2, SIRT1, SIX4, SKA3, SLAMF6, SLAMF8, SLC17A7, SLC1A3, SLC22A12, SLC24A2, SLC25A5, SLC29A1, SLC29A3, SLC2A1, SLC2A8, SLC37A2, SLC38A2, SLC5A6, SLC8A1, SLC8B1, SLC9A3, SLC9A4, SLIT2, SMAD6, SMAP1, SMC1A, SMPD3, SNAI2, SNCA, SOCS1, SOCS7, SOD1, SOD2, SOX17, SOX4, SOX9, SPAG9, SPARC, SPINK1, SQSTM1, SRC, SRI, SRP54, SRSF11, SRSF9, SSTR4, STK11, STK3, STMND1, STPG1, STRAP, STT3B, STX1A, STXBP1, SUCO, SULF2, SUMO3, SUPT16H, SUPT5H, SUPV3L1, SYAP1, SYNJ2BP, SYT11, SYT6, TAB2, TACR1, TAF1, TAF1L, TAF4, TAOK1, TBC1D10B, TBCE, TBK1, TBX1, TBX5, TCF21, TCIM, TEX101, TFAP2B, TGFB1, TGFB2, THBD, THBS1, THOC7, THRA, THSD7A, TLR2, TLR8, TMEM108, TMEM176B, TMSB15B, TNF, TNFAIP3, TNFRSF11B, TNFRSF13C, TNFSF13, TNFSF4, TNIP2, TNKS, TNNI3K, TOMM7, TP53, TREX1, TRIM27, TRIM5, TRIM58, TRIP12, TRMT9B, TRPA1, TRPC5, TSC1, TSEN54, TTL, TUBA4A, TUBGCP2, TULP3, TWF2, TWIST1, TYMS, TYR, UBE2V2, UBXN2B, UCHL1, UFD1, UGT1A1, UQCRH, USP14, USP22, USP47, USP49, VAMP8, VCL, VEGFC, VIL1, VIP, VMP1, VNN1, VPS18, VPS36, VPS72, VSIR, VSTM2L, WAS, WASL, WDPCP, WDR12, WDR35, WDR45B, WDR91, WFIKKN1, WHRN, WNT1, WNT2, WNT3A, WNT5A, WNT7A, WNT9A, WNT9B, WRN, WWTR1, XPA, XRCC1, XYLT1, YME1L1, ZC3H12B, ZC3H8, ZDHHC1, ZEB1, ZFAND2A, ZFAND2B, ZFP36L1, ZHX1, ZIC3, ZMIZ1, ZNF236, ZNF322, ZNF358, ZNF598, ZP3
Column: bt-30-1-98-supple2.xlsx-GO_BP-Unnamed_127

Genes (942): ABAT, ABITRAM, ABL1, ACACB, ACADSB, ACOX2, ACSBG2, ACTN4, ADAM2, ADCY5, ADGRB1, ADIPOR1, ADM, ADM2, ADORA2B, ADRA1A, ADRA2A, AEBP1, AGPAT5, AGTR1, AHCYL2, AHI1, AIF1, AJAP1, AKT1, AKT2, ALB, ALDH5A1, ALKBH8, ALOX12, ALPP, ALS2, ALX1, ANAPC16, ANG, ANGPT1, ANKRD1, ANKRD11, ANKRD2, ANXA1, AP3B2, AP3D1, AP3S1, APBB1, APOC1, APOD, AQP1, AR, ARF6, ARHGAP25, ARHGAP35, ARHGEF40, ARHGEF7, ARPIN, ARRB1, ASH2L, ASS1, ATAD5, ATF2, ATF7IP, ATG3, ATOH1, ATP13A2, ATP1A2, ATP1B2, ATP1B3, ATP6V0A1, ATP6V1C2, ATP8A2, ATXN2, AVPR1A, B4GALT5, BAAT, BABAM2, BACC1, BAD, BAG6, BBS2, BCL10, BCL2, BECN1, BGLAP, BLOC1S3, BMP7, BOK, BPNT2, BRCA1, BRINP1, BRS3, BTK, BUB1B, C1QBP, C1QTNF12, C1QTNF2, C1S, CACNA1H, CACNA2D1, CACNB2, CAD, CADM1, CALM3, CALML5, CAMK2D, CAMSAP1, CARTPT, CASP3, CASP4, CASQ1, CAV1, CBARP, CBY1, CCDC136, CCK, CCL1, CCL11, CCL19, CCL4, CCL5, CCN3, CCNB1, CCNB1IP1, CCND1, CCR2, CCR3, CCR4, CCS, CD14, CD177, CD19, CD1D, CD38, CD3E, CD86, CD99L2, CDC42EP4, CDC50A, CDC7, CDK1, CDK5RAP2, CDKL3, CEACAM1, CELF4, CENPM, CENPT, CEP120, CEP135, CEP162, CERS5, CFHR5, CFP, CGAS, CGB2, CHEK1, CHEK2, CHI3L1, CHP2, CHRNA3, CHRNA5, CHRNA9, CHRNE, CISH, CITED1, CLN5, CNBD2, CNOT1, CNOT3, CNOT7, CNOT8, COL24A1, COL4A3, COQ6, COX5B, CPN2, CPT1A, CRABP2, CREB1, CRLS1, CRTAM, CRYBA1, CSF3R, CSH1, CSMD3, CSNK2B, CST5, CTBP2, CTF1, CTH, CTHRC1, CTNNB1, CTSC, CTSG, CTSH, CTSS, CUL4B, CX3CL1, CXADR, CXCL14, CYBB, CYFIP1, CYP1B1, CYP39A1, DAB1, DAB2, DAB2IP, DACH1, DAG1, DARS1, DCX, DDT, DDX11, DEFA4, DEFB106A, DET1, DFFA, DGKZ, DHX9, DIAPH2, DLL1, DLX2, DMD, DMTN, DNAH1, DNAJA3, DNAJC18, DOCK2, DOCK5, DOCK7, DPEP1, DPH3, DPY19L2, DPYSL3, DRD3, DRG1, DROSHA, DSPP, DTX3L, DUS1L, DVL1, DVL2, DYNC1H1, DYNLT3, E2F3, EBF2, EDEM2, EDN1, EDN2, EEF2K, EFNA1, EFNB3, EFTUD2, EGFR, EGR1, EGR3, EIF2AK4, EIF4B, EIF4E, ELANE, ELL3, ELN, ELOVL2, ELOVL4, ELP5, ENHO, ENTPD4, ENY2, EP300, EP400, EPB41L5, EPHA1, EPHA4, EPHA5, EPHA7, EPHA8, EPHB1, EPHB3, EPO, ERP29, ESRP2, ESRRA, EVI2B, EXD2, EXT1, EZR, F12, F13B, F2R, F2RL1, FABP4, FADD, FAF1, FAM20C, FANCA, FASN, FBXL3, FBXO32, FBXW12, FCGR2A, FCN1, FCN3, FCRL1, FDPS, FGB, FGF1, FGF10, FGF12, FGF2, FGF21, FGF3, FGF8, FGFR2, FIS1, FITM2, FKBP1A, FKBP1B, FKTN, FLNA, FLT1, FMN2, FMR1, FOXC1, FOXD1, FOXF1, FOXJ2, FOXO4, FSCN3, FUT3, FUZ, FZD10, FZD9, GABRA6, GABRB3, GALK1, GAS6, GAST, GATA5, GBA3, GEMIN5, GEMIN7, GFI1, GFM1, GGT7, GJB5, GJC2, GJD4, GK5, GLUD1, GMFB, GNRH1, GOPC, GPR21, GPR27, GPR37, GPR75, GRB2, GRIN2A, GRM4, GRM7, GRSF1, GSC, GSN, GSTM3, GTF2A2, GTF2H5, H3C4, H4C6, HACD3, HACL1, HADHB, HAND1, HAND2, HAO2, HAP1, HAT1, HCN1, HDAC4, HDAC7, HECW1, HERC5, HES5, HGF, HGS, HIF1A, HIF1AN, HIP1, HIPK2, HLA-DRB5, HLA-E, HLA-F, HMGA2, HMGB1, HMGCR, HNMT, HNRNPU, HOMER1, HOXD4, HP, HPCA, HRC, HS2ST1, HSF1, HSPA1A, HSPB1, HYAL2, HYAL3, ICE1, ID3, IFNA10, IFNA17, IFNA2, IFNAR1, IFNW1, IFT172, IGF1, IGFBP6, IGL, IGSF9, IHH, IKBKG, IL10, IL12A, IL12RB1, IL31RA, IL33, IL36RN, IL4, IL6, IL7, IL7R, INAVA, INPP5B, INPP5K, INS, INSR, IQGAP3, IRAK1, IRS2, IRX3, ITPR1, IWS1, JAK2, JAM3, JCAD, JSRP1, JUN, JUNB, KALRN, KANK1, KARS1, KCNE1, KCNH5, KCNJ11, KCNK3, KDM5A, KEL, KHSRP, KIF16B, KIF20B, KIF2A, KIF5B, KLF12, KLHL40, KLK4, KMO, KMT2B, KNDC1, KPNA3, KRT18, KRTAP6-1, LAMC2, LAMP2, LBP, LCE1F, LCE4A, LEO1, LEP, LEPROT, LIG4, LIN28A, LLPH, LMNA, LMOD2, LOXL3, LPAR1, LPCAT1, LRAT, LRCH1, LRP5, LRP6, LRRC26, LRRK2, LRRN1, LY96, LYST, LZTS2, MAD1L1, MAN2A2, MAP3K7, MAP9, MAPK13, MAPK9, MAPKAPK2, MARF1, MBD3, MC3R, MCCC2, MCM4, MCUR1, MED1, MEF2C, MET, METTL3, MGAT4B, MGAT5, MIS18BP1, MLH1, MLLT1, MOSPD2, MPV17L, MSH2, MSX2, MT-ND6, MTF2, MTIF3, MTOR, MYBPH, MYF5, MYH14, MYLIP, MYLK3, MYMK, MYO10, MYOF, NAB1, NAIP, NAV3, NCAPH2, NCBP1, NCK1, NCOA7, NDUFA13, NDUFA2, NEFL, NEIL1, NEMF, NES, NEUROG1, NFATC4, NFE2L2, NFIB, NFKBIA, NGF, NINL, NIP7, NKD2, NLE1, NLGN1, NLRC4, NLRP3, NLRX1, NME2, NMNAT2, NOD2, NODAL, NOG, NOS3, NOTCH1, NOX4, NPHS1, NPSR1, NPTN, NPY5R, NR1D1, NR4A1, NR4A3, NRBP2, NRG1, NSD1, NSD2, NSMCE2, NTF3, NTRK1, NUDT17, NUP155, NUP85, NUP98, ODAD3, ODAPH, OGG1, ONECUT2, OR10H4, OR13C3, OR1M1, OR4D11, OR52A1, OR5A2, OR8J1, OSBPL3, OSBPL8, OSTN, P2RY4, PABPC1L, PAFAH1B1, PAG1, PAK1, PAK3, PANX3, PAQR3, PARD3B, PARK7, PASD1, PCBP4, PCDH8, PCGF2, PCSK2, PDCD4, PDE4B, PDE4D, PDE7B, PDGFRA, PDHB, PDPK1, PDS5B, PDSS1, PDXP, PEX2, PGD, PGLYRP2, PHACTR2, PHLDB2, PIK3CA, PIK3CD, PIK3R1, PIK3R5, PIK3R6, PITX3, PKD1, PKD1L1, PKD2L1, PKD2L2, PKIA, PKP1, PLA2G1B, PLA2G2E, PLA2G2F, PLAUR, PLB1, PLCB1, PLCL1, PLET1, PLK1, PLPPR5, PM20D1, PNP, PNPLA8, POGLUT3, POLR2G, POR, POU1F1, PPARA, PPARD, PPARG, PPAT, PPFIA2, PPIL1, PPIP5K2, PPP1CB, PPP1R13B, PPP1R16A, PPP1R9A, PPP2R1A, PPP2R5C, PPP2R5D, PRKAA1, PRKAA2, PRKCG, PRKDC, PRKN, PRMT1, PRSS8, PSMA4, PSMA8, PSMB9, PSMC3, PSMC4, PSMC6, PSMD3, PSME1, PSME4, PTGR2, PTGS1, PTGS2, PTH1R, PTK2B, PTN, PTPN2, PTPN23, PTPN3, PTPRJ, PTPRM, PTPRO, PTPRS, PTX3, PWP1, PYCARD, PYCR1, PYHIN1, RAB1B, RAB26, RAB3A, RAC1, RACGAP1, RAD1, RAD23B, RAE1, RAET1E, RANGRF, RAP1B, RAPGEF2, RARA, RASD2, RASGEF1A, RB1, RBM15B, RBM24, RBM26, RDH8, REC8, REM2, RET, RETN, RFC3, RGCC, RGP1, RHEX, RHOB, RHOBTB3, RHOG, RIF1, RIOK2, RIPK3, RIPOR2, RNF14, RNF19B, RNF40, ROBO1, RPL27, RPLP2, RPS14, RPS19, RPS6, RPS6KA4, RPTOR, RRM2B, RSAD2, RSPH9, RUVBL2, S100A14, SCIN, SCLT1, SEC13, SEC14L1, SEC61A1, SEMA3F, SEMA3G, SEMA4C, SERP1, SERPINA11, SERPINF2, SETDB1, SFTPD, SFXN2, SH3GLB1, SH3PXD2B, SHANK3, SHH, SHOX2, SIDT2, SIGLEC15, SIPA1L1, SIRT1, SLC11A1, SLC16A9, SLC20A1, SLC25A12, SLC25A14, SLC30A1, SLC30A8, SLC31A1, SLC7A7, SLC8A2, SLC8A3, SLC9A5, SLFN14, SMAD7, SMARCA4, SMARCB1, SNAP47, SNX4, SOD1, SORL1, SOX2, SOX9, SPART, SPDYA, SPIDR, SPINK4, SPTA1, SRARP, SRC, SREBF1, SRGAP2C, SRI, SRP68, SRPK1, SRSF9, STAB1, STAR, STEAP2, STIM2, STK26, STK3, STK4, STX1A, STX3, SUCNR1, SUCO, SUPV3L1, SWAP70, SYK, SYNJ2BP, SYT17, SYT2, TAC1, TACR3, TAF1, TAF4B, TAL1, TBC1D10A, TBX3, TBX6, TERT, TFAM, TFAP2A, TFAP2C, TGFB1I1, TGFB2, TH, THUMPD3, TIMM29, TIMP3, TIPARP, TLN1, TLR4, TLR9, TMEM135, TMEM14C, TMEM161A, TMSB10, TNFAIP3, TNFRSF14, TNFRSF1A, TNFSF11, TNFSF9, TNIK, TNP1, TOR1AIP1, TP63, TPR, TRAK2, TRAPPC2L, TRAPPC6B, TREM2, TREX1, TRIM6, TRIM62, TRPC6, TRPV4, TSC2, TSLP, TUBA3D, TUBG1, TWSG1, TYMP, UBE2C, UBE2J2, UBL4B, UCHL5, UFL1, UFM1, UNC13A, UNG, USF1, USP40, USP49, USP9X, VCL, VCP, VEGFA, VGF, VPS18, VSTM2A, WAPL, WASHC2C, WDR33, WDR43, WDR59, WDR6, WDR91, WFIKKN2, WIPF3, WNK1, WNT11, WNT4, WNT5A, WNT7A, WNT7B, WNT9A, WNT9B, WWOX, WWTR1, XDH, XIAP, XPC, XRCC2, XRCC3, XYLT2, YBX1, YTHDC2, YWHAH, YWHAQ, ZBTB7A, ZC3H12A, ZC3H13, ZCCHC3, ZFHX3, ZFP36, ZFPM2, ZHX2, ZIC1, ZNF281, ZNF622, ZP3
Column: bt-30-1-98-supple2.xlsx-GO_BP-Unnamed_128

Genes (945): ABHD17B, ABL1, ACER2, ACOT1, ACOT11, ACOT2, ACOX3, ACSF3, ACSM4, ACSM5, ACTN3, ACTRT1, ACVR2B, ADAM22, ADCY8, ADCY9, ADCYAP1, ADD1, ADD2, ADGRB3, ADIPOQ, ADM, ADNP, ADORA2A, ADORA2B, ADRA1A, ADRA2A, AGER, AGL, AGT, AGTR2, AGTRAP, AHRR, AHSG, AKAP13, AKAP6, AKT1, AKT2, ALG10B, ALG5, ALKBH1, ALPG, ALX1, AMELX, AMPD3, ANG, ANKRD53, ANKRD6, ANP32E, ANXA1, AOAH, AOC3, AP3D1, APBB1, APC, APEX1, APIP, APOC1, APOE, APP, AQP3, ARC, ARG1, ARHGAP35, ARHGAP42, ARHGAP6, ARHGEF2, ARID2, ARL6, ARNT2, ARRB2, ASAH2, ASXL2, ATF2, ATF4, ATM, ATP13A2, ATP1B1, ATP1B3, ATP2B1, ATP2B4, ATP2C1, ATP5MC1, ATP6AP1, ATP6V0A4, AVP, B3GNT6, B4GALT7, BAK1, BAMBI, BAX, BBS2, BBS4, BBS7, BCAS3, BCL11A, BCL2L1, BDP1, BEND3, BFAR, BGN, BHLHA15, BIRC5, BMP10, BMP4, BMP8B, BMPER, BNC2, BNIP3, BOC, BRCA1, BRPF1, BTBD17, C1QBP, C1QTNF1, C1QTNF3, C1RL, C2, C2CD2L, C2CD3, CACNA1G, CACNB1, CACNB2, CACNB3, CALCA, CAMK1D, CAMK2A, CAMK2D, CAPN11, CAPN3, CARD10, CARD11, CASC3, CASK, CASP8, CASQ2, CAT, CAV1, CAV2, CAV3, CBFA2T3, CCKBR, CCL2, CCL21, CCL5, CCL7, CCNT1, CCR4, CCR5, CCR7, CD109, CD19, CD1D, CD1E, CD34, CD3E, CD44, CDC20, CDC23, CDC25A, CDC26, CDC42, CDC45, CDK1, CDK16, CDT1, CDY2B, CELSR3, CEMIP, CENPO, CEP131, CEP290, CEP72, CHL1, CHMP4B, CHMP7, CHRNA7, CILK1, CIT, CLCF1, CLEC12A, CLEC6A, CLOCK, CLTC, CLTRN, CNGA2, CNOT12, CNOT4, CNP, CNTN2, COLEC12, COMMD1, CPLX3, CPNE9, CR1, CREB1, CREBBP, CREBL2, CREBRF, CRK, CRNN, CROCC, CRTC2, CSH2, CSNK2B, CST6, CTH, CTHRC1, CTNNA1, CTNNB1, CTNNBIP1, CTSH, CTSO, CX3CR1, CXXC5, CYB5R4, CYC1, CYCS, CYFIP1, CYLD, DAB1, DAB2IP, DAG1, DAPK2, DAZ1, DBH, DCPS, DCT, DDAH2, DDIT4, DDRGK1, DDX11, DDX20, DDX39B, DECR2, DEFA5, DEFB108B, DENND1A, DHX36, DHX9, DIS3, DLD, DLL1, DMPK, DNA2, DNAJB11, DNAJB9, DNMT3L, DPYSL2, DRD2, DRD4, DSC1, DUSP1, DUSP14, DVL2, DVL3, DYNC1I2, ECM1, EDC3, EDEM1, EDN1, EDN3, EDNRB, EFNA5, EFNB2, EIF4E, EIF4EBP2, ELAPOR1, ELF3, ELOVL2, ELOVL3, ENPP1, EP300, EPHA3, EPHA4, EPHA7, EPHA8, EPHB2, EPO, EPS8L2, ERBB2, ERCC3, ERFE, ESR2, ESRP1, ESRRB, EXOC8, EXOSC6, EZH1, EZH2, EZR, F2, F2RL3, F3, FABP4, FANCA, FANCC, FANCF, FAP, FBLN1, FBXW8, FCGR2B, FCHSD1, FCN2, FCRL3, FDX1, FER, FERMT1, FGD6, FGF12, FGF13, FGF2, FGF4, FGG, FHIP1B, FKBP1A, FLT3, FMO2, FNDC4, FNTA, FOXA1, FOXE1, FOXK1, FOXP1, FRMD7, FUT4, FUZ, FYN, FZD10, FZD2, FZD4, FZD5, G6PD, GABPA, GABRB1, GABRG2, GAD1, GADD45B, GAL, GAPDH, GAPVD1, GAS1, GATA1, GCAT, GCG, GCH1, GDF2, GDF3, GDF7, GDI1, GEMIN6, GEN1, GGT5, GHRL, GIGYF2, GJC2, GLRX2, GLUL, GOT1, GPER1, GPR101, GPR161, GPR17, GPRASP3, GPX1, GRB2, GREB1L, GRIK5, GRIN2B, GRM6, GSK3A, GSK3B, GSTM4, GSTO1, GTF2B, GTSF1, H2BC17, H2BC18, H3C3, H3C7, H4C12, HACD1, HADH, HAMP, HAND2, HCK, HDAC1, HDAC7, HDAC8, HES2, HES5, HEXB, HIP1R, HIPK2, HJURP, HK2, HLA-G, HMGB1, HOMER2, HOXA2, HOXD3, HOXD8, HPGD, HPS4, HRAS, HSBP1, HSD3B1, HSP90AB1, HSPA1B, HSPA2, HSPG2, HTR2A, HVCN1, HYAL2, ICOS, IDO1, IFIH1, IFNA13, IFNA21, IFNA4, IFRD1, IFT52, IFT80, IGF1, IGFBP3, IGHMBP2, IGLL1, IL10, IL12B, IL13, IL15, IL17RA, IL18R1, IL23R, IL31RA, IL4R, IL6ST, ILK, INO80C, INSIG1, INSR, IRF1, IRGM, IRX1, IRX2, ITGA3, ITPR2, JAM3, JMJD6, KAT7, KCNIP3, KCNMB4, KCNN2, KCNV2, KDM1A, KGD4, KIF1B, KIF26B, KIF3C, KIF5B, KIF5C, KIRREL1, KLF7, KLF8, KLK7, KMT2A, KMT2B, KRT19, KRT2, KRT72, KRTAP6-2, LBP, LCE2A, LCK, LCN2, LDLR, LDLRAP1, LEP, LGALS9, LINGO2, LIPC, LMNA, LPIN1, LRIG2, LRP8, LRRC38, LRRK2, LYPLA2, MAN2A1, MAP1A, MAP1B, MAP3K12, MAP3K6, MAPK10, MBD3L1, MBTPS2, MCM5, MECOM, MED1, MEF2C, MEOX1, MESP2, METTL23, METTL3, MGAT4D, MIB1, MINK1, MLST8, MRE11, MRPL21, MRPL47, MRPS27, MSH3, MSH4, MSRA, MSTN, MSX1, MTHFD1, MTHFD2L, MTLN, MTM1, MTOR, MTR, MTUS1, MUC19, MX1, MYBL1, MYCBP2, MYF6, MYH15, MYH7, MYO18A, MYO19, MYO1C, MYOCD, NAB2, NANOS3, NAPA, NCK1, NCOR1, NDC1, NDST4, NDUFA13, NDUFA3, NEDD4L, NEK2, NEO1, NEUROG1, NEUROG3, NFASC, NFE2L1, NFE2L2, NFIB, NFKBID, NGFR, NIN, NKX2-5, NLGN1, NLRP3, NLRP7, NME1, NME5, NODAL, NOL11, NOP16, NOP53, NOS1, NOTCH2, NPNT, NPY2R, NPY5R, NR4A3, NRG1, NSDHL, NSMCE3, NTN4, NTRK1, NUMA1, NUP153, NUP35, NUP62, NUP93, OCSTAMP, OR13C4, OR5A1, OR8U3, ORM1, ORMDL2, OSGEPL1, OTOP1, OXCT1, P2RX4, PABPN1, PACSIN1, PAN3, PAQR3, PARP14, PARP16, PAXIP1, PCBP4, PCCA, PCDH10, PCID2, PCIF1, PCK1, PCSK1N, PCSK9, PDCD5, PDE4D, PDE7A, PDGFD, PDGFRB, PDK1, PDPK1, PDZD8, PECAM1, PEX5, PGK1, PGLYRP3, PHB1, PHB2, PHF24, PHLDB1, PI4K2A, PIGA, PIGG, PIGU, PIK3CG, PIM1, PIM2, PIN1, PITPNA, PIWIL4, PKD2, PKHD1, PKN1, PKP2, PLA2G2F, PLA2G3, PLA2G6, PLA2G7, PLA2R1, PLCG1, PLEKHA1, PLK1, PLK2, PLXNB2, PLXNB3, PMAIP1, PML, POLE3, POLR2H, POU4F1, PPARG, PPARGC1A, PPFIA1, PPM1E, PPM1F, PPP1R15A, PPP1R3D, PPP2R1B, PPP2R5E, PPP4C, PRDM12, PRDX2, PRDX6, PRKAA2, PRKAG2, PRKCA, PRKCD, PRKCE, PRKD2, PRKDC, PRKN, PRND, PRRC1, PSMA1, PSMA5, PSMB10, PSMC4, PSMC5, PSMD4, PSMD9, PSME2, PSME4, PSPH, PTAFR, PTBP1, PTPN9, PTPRC, PTPRS, PTX3, PWP1, PYCARD, PYGO2, PYHIN1, RAB29, RAB33B, RAB3B, RAB3IP, RAB5A, RAB8A, RAC1, RAD1, RAD21, RAP2C, RARG, RARS1, RASA3, RASGRF1, RBMS3, RELB, REST, RET, RFC4, RFNG, RFPL1, RFX3, RGCC, RGN, RGPD1, RHOA, RHOD, RIOK2, RIPK2, RIPOR2, RNF19A, ROBO2, ROCK1, ROCK2, ROR1, RPL30, RPL7L1, RPS15, RPS19, RPS2, RPS6KB1, RSAD2, RTN4IP1, RUFY3, RXRA, S100A12, SACK1D, SAMD14, SAPCD2, SART1, SASH3, SCARB1, SCRT1, SCYL2, SDC1, SDC3, SELP, SEMA3B, SEMA3D, SEMA4A, SENP1, SERINC3, SERPINA1, SERPINE1, SERPINF1, SESN3, SETD6, SETDB1, SF3B1, SFPQ, SHH, SHOX2, SIK2, SIRT1, SLC12A1, SLC15A1, SLC16A12, SLC17A7, SLC17A8, SLC22A9, SLC25A10, SLC25A23, SLC26A8, SLC27A1, SLC29A2, SLC35C1, SLC35F6, SLC39A1, SLC45A3, SLC7A11, SLC7A7, SLC8A1, SLC8A3, SLC9A1, SLITRK1, SLN, SLPI, SMAD4, SMAD7, SMARCAL1, SMARCB1, SMG1, SMPDL3B, SMTNL1, SMURF1, SMURF2, SMYD3, SNX10, SOCS2, SOD1, SOX11, SOX6, SOX9, SP1, SPAG1, SPATA13, SPINK14, SRC, SRD5A1, SRF, SRP72, SRSF1, SSTR5, STAT1, STC1, STIMATE, STK39, STK4, STOX1, STRAP, STX4, SUMF1, SYCP1, SYF2, SYNE3, SYNPO, SYT1, SYT11, TAB2, TAC1, TAF2, TAF5, TAF5L, TAF7, TAMALIN, TANC1, TBC1D10C, TBC1D8, TBC1D9, TBK1, TBX1, TBXAS1, TCF21, TCF25, TCF7L2, TCP11, TERT, TEX15, TFAP2B, TFAP4, TGFB1, TGFB2, TGFB3, TGFBR1, THBS1, THNSL2, THOC5, THRB, TIAM1, TICAM1, TIMM22, TIRAP, TLR4, TMED10, TMEM100, TMEM108, TMEM14B, TMEM190, TMOD4, TNF, TNFAIP8, TNFRSF10B, TNP2, TOP2A, TPM1, TPP1, TRADD, TRIM35, TRIM68, TRIM71, TRMT10A, TRPM2, TRPV1, TRPV3, TSC1, TSPAN13, TSPYL2, TTC17, TTK, TULP3, TYSND1, UBE2J1, UBQLNL, UBR5, UCHL1, UGGT2, UNC119, UNG, URI1, USP17L2, USP44, USP5, UTP6, VCAM1, VEGFA, VHL, VIL1, VPS26B, VPS28, VPS37D, VSIR, VSTM2L, WAS, WBP2NL, WDR1, WDR12, WDR81, WFS1, WNT11, WNT6, XIRP1, XRCC1, XRCC3, XRCC4, XRCC5, XRCC6, YES1, YWHAB, ZBED3, ZC3H12A, ZC3H14, ZFP36, ZFX, ZNF141, ZNF16, ZNF568, ZP3, ZPR1, ZYX
Column: bt-30-1-98-supple2.xlsx-GO_BP-Unnamed_129

Paper: PMC8724844 (part 57 of 138)
